Source: Rummagene, which extracts columns of genes from supplementary tables. Genes are given as human symbols even where the study used another organism, and not in the table's order.

Genes (8): KLF11, CEL, HNF4A, PDX1, HNF1A, HNF1B, GCK, NEUROD1
Column: jdi-2-158.nxml--Unnamed_0
Caption: unclear, but there are two implicated genes in this region –ZAC and HYMAI (see **Table 2**)  Neonatal diabetes mellitusTransient NDM6q24 abnormalities ZAC (PLAG1), HYMA1 implicatedABCC8KCNJ11INSPermanent NDMGCKSyndromic NDMFOXP3, IPEX syndromeEIF2AK3, Wolcott–Rallison SyndromePDX1 (IPF1)PTF1AGLIS3NEUROD1HNF1B

Paper: PMC4014912
